Paper: PMC11406505
Source: Rummagene, which extracts columns of genes from supplementary tables. Genes are given as human symbols even where the study used another organism, and not in the table's order.

Column: DataSheet1.docx-0-ID
Genes (12): UTP3 RPF1 RNASEL MRPS7 GAR1 C1QBP ERI3 PELP1 MRPS11 RPS28 GRWD1 EXOSC5
